Paper: PMC8020387
Source: Rummagene, which extracts columns of genes from supplementary tables. Genes are given as human symbols even where the study used another organism, and not in the table's order.

Column: ol-21-05-12671.nxml--Unnamed_0
Caption: of all CENP genes associated with survival were next performed in the validation dataset (**Table II**)  Univariate and multivariate analysis of the association between patient survival and CENP gene expression in the validation datasetGeneCENPACENPBCENPCCENPECENPFCENPICENPJCENPMCENPNCENPOCENPQCENPTCENPU
Genes (13): CENPM CENPO CENPF CENPN CENPE CENPA CENPQ CENPU CENPI CPAP CENPT CENPB CENPC
